Paper: PMC5562808
Source: Rummagene, which extracts columns of genes from supplementary tables. Genes are given as human symbols even where the study used another organism, and not in the table's order.

Column: 41598_2017_Article_5947.nxml--Unnamed_0
Caption: ALOX5, a lipoxygenase involved in the derivation of bioactive lipoxins from arachidonic acid**1**  Genes altered by PFN1 (>2-fold) in decidualized (treated with E+MPA for 10–12 days) HESC stimulated with 100 µM PFN1 for 6 hFold ChangeUpregulated genesMYLK2Downregulated genesADRB1ALOX5CNGA2DRD5NOSTRINNPPCUTS2R
Genes (8): CNGA2 MYLK2 NPPC ALOX5 ADRB1 DRD5 UTS2R NOSTRIN
